Source: Rummagene, which extracts columns of genes from supplementary tables. Genes are given as human symbols even where the study used another organism, and not in the table's order.

Genes (37): PRKAA2, CETN1, IFNA13, ATG5, PIK3R4, PRKAA1, ATG9A, ATG4B, ATG7, IFNA6, GABARAPL1, PIK3C3, ULK1, ATG101, ULK3, ATG10, GABARAP, ARL13B, ATG4D, ATG16L1, ATG9B, ULK2, ATG13, ATG3, ATG12, AMBRA1, IFNG, ATM, ATG14, ATG4A, BECN2, GABARAPL2, ATG4C, IFNA16, IFNA4, IFNA14, BECN1
Column: 40659_2025_634_MOESM1_ESM.pdf-0-Autophagy

Genes (46): ACD, CDC16, CDKN2A, CDK4, CCNA1, CCNA2, CBX4, E2F2, CEBPB, ANAPC2, CCNE1, ANAPC7, CDKN2B, CBX6, ANAPC16, CDC26, CDK2, CABIN1, E2F3, ASF1A, ANAPC15, CCNE2, CDKN2D, CBX2, CDC27, ANAPC4, CDC23, CDKN1A, CBX8, EP400, ANAPC10, E2F1, ANAPC1, ANAPC5, CDKN2C, AGO3, BMI1, CDKN1B, ATM, CDK6, ANAPC11, EHMT2, EED, AGO1, AGO4, EHMT1
Column: 40659_2025_634_MOESM1_ESM.pdf-0-Senescence

Genes (44): CARD19, CARD10, LRRC66, CARD11, LRRC37A, LRRC4B, LRRC30, LRRC1, LRRC9, LRRC28, LRRC36, LRRC74B, LRRC10B, LRRC61, ARPC4, LRRC43, LRRC8E, CARD14, LRRC39, LRRC8C, LRRC14, NLRP2, PYCARD, CARD6, DNAAF11, NLRC4, AIM2, LRRC8D, LRRC18, LRRC8B, LRRC25, LRRC3C, LRRC57, LRRC71, LRRC58, LRRC75A, LRRC14B, CASP1, LRRC74A, LRRC23, LRRC42, LRRC7, LRRC40, CARD9
Column: 40659_2025_634_MOESM1_ESM.pdf-0-Inflammasome

Genes (16): SCAF11, CASP6, GSDMC, TNF, IL6, CASP9, NOD1, TIRAP, NLRP6, GPX4, PLCG1, PYCARD, NLRP3, NOD2, PRKACA, PJVK
Column: 40659_2025_634_MOESM1_ESM.pdf-0-Pyroptosis

Genes (38): AKR1C3, BRD4, MT1G, JUN, STAT3, ENPP2, MUC1, CISD2, HSF1, CA9, HSPA5, NF2, CDKN1A, CD44, RB1, SRC, OTUB1, AKR1C2, PML, FTMT, MTOR, ACSL3, HELLS, TMBIM4, SQSTM1, FANCD2, NQO1, FH, BMAL1, TP63, GCLC, NFS1, PLIN2, SCD, PRDX6, ISCU, CISD1, AIFM2
Column: 40659_2025_634_MOESM1_ESM.pdf-0-Ferroptosis

Genes (46): HSF1, HSP90AA1, LAMP2, CSNK2A1, DYNC1H1, LAMTOR3, EPAS1, FUNDC1, GABARAP, GFAP, MAP1LC3A, MTERF3, CHMP3, DYNLL2, LAMTOR4, DYNLL1, DYNC1I1, MAP1LC3B, CSNK2A2, MTMR3, HDAC6, CHMP2A, MFN1, CHMP7, MFN2, LAMTOR1, DYNC1LI1, MTMR14, LAMTOR5, MVB12A, CHMP6, IFT88, CHMP4B, HSPA8, MLST8, CHMP2B, CHMP4C, CSNK2B, EEF1A1, DYNC1I2, LAMTOR2, HSP90AB1, GABARAPL2, GABARAPL1, MTOR, DYNC1LI2
Column: 40659_2025_634_MOESM1_ESM.pdf-1-CFTR

Genes (45): ETS2, H1-1, H2AC20, H3C10, H2BC4, H2BC11, H2AZ1, H2BC18, H2AC19, H2BC7, H2AC13, H2AX, H2BC14, H1-0, EZH2, H1-4, H2AJ, H2BC15, H3C15, H2AB2, H3C1, H3C8, H2BC13, FZR1, H3-3B, H3C3, H2AC4, H2BC6, H3C13, H3C7, H3C11, H2BC12, H2AC18, H1-3, H2AZ2, H2BC1, H1-5, H1-2, H2BC3, FOS, H2BC8, ETS1, H3C2, H3C6, H2BC21
Column: 40659_2025_634_MOESM1_ESM.pdf-1-ERF

Genes (46): LRRC2, LRRC14B, LRRC49, LRRC4C, NOD2, LRRC39, LRRC4, LRRC32, LRRC45, LRRC24, LRRC10, CARD11, LRRC31, LRRC69, NOD1, LRRC3B, LRRC27, LRRC73, LRRC52, LRRC19, CARD14, LRRC41, CARD9, LRRC55, LRRC58, LRRC63, LRRC8A, LRRC46, LRRC3, LRRC20, LRRC15, LRRC26, PYCARD, LRRC56, LRRC34, LGR4, CARD10, CASP1, LRRC38, LGR6, CARD6, LRRC47, LRRC59, LRRC17, LRRC1, ARPC4
Column: 40659_2025_634_MOESM1_ESM.pdf-1-LGR5

Genes (43): BCAT2, STK11, RPTOR, NT5DC2, PARK7, HCAR1, SREBF2, NCOA3, TFAM, GLRX5, FXN, PIR, ARF6, FZD7, NEDD4L, ACOT1, SREBF1, P4HB, PLA2G6, SUV39H1, NR5A2, ALDH3A2, ABHD12, NR4A1, CHMP6, DAZAP1, TFAP2A, BRD2, FNDC5, PANX2, CDH1, BRDT, CP, CAV1, SLC16A1, CHMP5, DECR1, BRD3, ZFP36, ATF2, PPP1R13L, PROM2, GCH1
Column: 40659_2025_634_MOESM1_ESM.pdf-1-LAMP2

Genes (46): RHEB, PRKAA2, PCNT, RRAGC, TOMM70, TUBA1C, PLIN3, TSC1, NBR1, TUBA1B, PRKAG1, RRAGB, SQSTM1, RRAGA, PLIN2, PIK3R4, TSG101, SLC38A9, PINK1, PGAM5, PEX5, TOMM5, TOMM6, TUBA8, PRKAB1, TOMM22, PARK7, RNASE1, PRKAG2, TOMM20, RPS27A, TOMM7, PRKAB2, TUBA4A, RB1CC1, TOMM40, PRKN, TUBAL3, RRAGD, PIK3C3, SRC, PRKAA1, PRKAG3, TUBA1A, RPTOR, TSC2
Column: 40659_2025_634_MOESM1_ESM.pdf-2-MVB12B

Genes (46): H4C14, MAPK11, MAP2K3, MAPKAPK5, NBN, MAPK1, MINK1, MAPK3, H4C12, H4C11, IGFBP7, MAPKAPK3, MAPK14, KDM6B, IL6, MAPK8, MDM2, H4C2, IL1A, H4C6, MOV10, MAPK9, KAT5, HMGA2, ID1, HIRA, IFNB1, MAP2K7, MAP2K4, MAPKAPK2, DUSP16, H4C9, MRE11, MDM4, NFKB1, JUN, H4C1, HMGA1, H4C8, H4C3, MAPK7, PHC1, MAP2K6, MAP3K5, MAP4K4, LMNB1
Column: 40659_2025_634_MOESM1_ESM.pdf-2-H4C4

Genes (46): LRRC52, LRRC8C, LRRC71, LRRC8D, LRRC28, LRRC49, DNAAF11, LRRC73, LRRC9, LRRC38, LRRC2, LGR6, LRRC25, LRRC10B, CARD19, LRRC8E, LRRC31, LRRC8B, LRRC75A, LRRC47, LRRC61, LRRC14, LRRC20, LRRC74B, LRRC24, LRRC34, LRRC18, LRRC43, LRRC37A, LRRC4B, LRRC36, LRRC7, LRRC19, LRRC40, LRRC66, LRRC3C, LRRC23, LRRC4, LGR5, ARPC4, LRRC8A, LRRC57, LRRC3B, LRRC30, LRRC74A, LRRC45
Column: 40659_2025_634_MOESM1_ESM.pdf-2-LRRC42

Genes (40): PARP2, PARP10, CREB3, PARP8, USP35, FABP4, FGF21, BEX1, CREB5, IDH2, CREB1, ASAH2, NEDD4, PARP12, PARP16, VDR, TYRO3, PARP14, PARP15, AR, SIRT6, RNF113A, PARP11, PARP9, TXN, PARP4, AHCY, PARP3, MLST8, SENP1, PARP6, PDSS2, SIAH2, MTF1, PPARA, AKT1S1, TMSB4X, NUPR1, PARP1, COPZ1
Column: 40659_2025_634_MOESM1_ESM.pdf-2-KDM3B

Genes (44): PCNT, HSPA8, UBE2V1, UVRAG, VCP, LAMP2, USP30, PLIN3, GFAP, TUBB6, VPS37B, TUBB4A, PLIN2, VPS37A, RPS27A, VDAC1, VPS37C, VPS37D, UBE2N, WDR45B, TUBB3, HDAC6, ARL13B, PARK7, UBAP1, VIM, UBA52, CETN1, HSP90AA1, VPS28, UBC, EEF1A1, IFT88, TUBB4B, WIPI1, WIPI2, UBB, ULK1, WDR45, CFTR, RNASE1, TUBB2B, TUBB2A, HSP90AB1
Column: 40659_2025_634_MOESM1_ESM.pdf-3-TUBB1

Genes (46): SCMH1, RNF2, RBBP4, RING1, TFDP2, UBE2D1, RBBP7, TP53, UBB, CABIN1, ATM, RPS6KA3, TERF1, TERF2IP, UBE2C, RB1, UBN1, SUZ12, CDKN1A, CCNE1, SP1, TNRC6B, TFDP1, PHC3, UBE2S, ASF1A, TERF2, CCNE2, TNIK, RPS27A, UBC, TINF2, STAT3, CDK2, RELA, TNRC6C, UBE2E1, RPS6KA1, RPS6KA2, UBA52, ACD, CDKN1B, TNRC6A, RAD50, CCNA1, CCNA2
Column: 40659_2025_634_MOESM1_ESM.pdf-3-PHC2

Genes (46): CARD6, LRRC14B, LRRC17, LRRC27, LRRC66, NOD1, CARD10, LRRC59, LRRC42, CARD9, CASP1, NLRP2, LRRC46, NOD2, LRRC74B, LRRC69, LRRC39, LRRC41, LRRC61, LRRC8C, LRRC15, LRRC30, CARD14, LRRC63, LRRC56, LGR4, LRRC43, LRRC8B, LRRC32, CARD11, LRRC10, LRRC26, LRRC40, CARD19, LRRC74A, LRRC4C, LRRC8D, LRRC4B, LRRC23, NLRP3, DNAAF11, LRRC55, LRRC58, LRRC71, LRRC3C, LRRC1
Column: 40659_2025_634_MOESM1_ESM.pdf-3-LRRC3

Genes (28): RBMS1, DHODH, TRIB2, PEDS1, ETV4, MPC1, EZH2, PROK2, SIRT2, PDK4, SOX2, SRSF9, CAMKK2, ENO3, VCP, MGST1, MARCHF5, PPARD, MEF2C, CHMP1A, PTPN18, ADAMTS13, CDC25A, LCN2, KDM4A, ECH1, ADIPOQ, KIF20A
Column: 40659_2025_634_MOESM1_ESM.pdf-3-TMSB4Y

Genes (38): CASP1, VPS37C, CETN1, MVB12A, MVB12B, PLIN2, RNASE1, UBC, VPS28, TSG101, BAX, VPS37B, PLIN3, UBB, UBAP1, PARK7, CASP4, BAK1, CHMP6, VIM, VPS37D, CFTR, HDAC6, ARL13B, RPS27A, CHMP7, CHMP2B, UBA52, HSPA8, CASP3, CYCS, CHMP2A, PCNT, CHMP4B, CHMP4C, CHMP3, VPS37A, IFT88
Column: 40659_2025_634_MOESM1_ESM.pdf-4-UBC

Genes (46): H2BC11, HMGA1, H2BC6, KAT5, H4C4, HIRA, H4C6, H4C9, H4C2, H2AC13, H1-1, H2BC21, H1-3, H2AC20, H4C11, MRE11, H2AC18, H1-4, NBN, H2BC15, H2BC12, H2AB2, HMGA2, H2BC3, H4C3, H1-2, LMNB1, H1-0, H2AZ1, H2BC13, H4C8, H1-5, H2AX, H2AJ, H2BC7, H4C12, H4C14, H2BC8, H2AC19, H4C1, H2BC1, H2AC4, H2BC4, H2BC14, H2BC18, H2AZ2
Column: 40659_2025_634_MOESM1_ESM.pdf-4-EP400

Genes (46): LRRC18, LRRC17, LRRC47, LRRC49, LRRC3B, LRRC57, LRRC46, LRRC75A, LRRC59, LRRC34, LRRC9, LRRC55, LRRC8A, LRRC24, LRRC41, LRRC36, LRRC3, LRRC4, LRRC31, PYCARD, LRRC32, LRRC25, LRRC52, LGR6, LRRC2, LRRC10, LGR5, LRRC73, LRRC37A, LRRC14, LRRC38, LRRC15, NOD2, LRRC10B, LRRC19, LRRC8E, NLRP2, NOD1, ARPC4, LRRC45, CARD10, LGR4, LRRC28, CARD14, LRRC63, LRRC20
Column: 40659_2025_634_MOESM1_ESM.pdf-4-LRRC7

Genes (38): TXNRD1, NFE2L2, GSTM1, FTH1, HSPB1, DUSP1, DDIT4, OXSR1, CBS, MT3, ANGPTL7, TERT, RICTOR, KLHDC3, SRXN1, PRR5, SELENOS, FTL, MS4A15, GDF15, BNIP3, GPX4, PRDX1, GPX2, ALB, RELA, NCF2, RRM2, CISD3, SESN2, FURIN, MAPKAP1, NOS2, GALNT14, SLC40A1, SLC3A2, UBC, RARRES2
Column: 40659_2025_634_MOESM1_ESM.pdf-4-ABCC5

Genes (46): CFTR, IRF1, HMGB1, IFT88, MFN1, CSNK2B, NBR1, IL18, DYNLL1, ARL13B, DYNC1H1, DYNLL2, PEX5, DYNC1LI1, IRF2, CSNK2A2, HDAC6, HSPA8, MAP1LC3A, GSDMD, PCNT, ATM, FUNDC1, PLIN2, PLIN3, EPAS1, ATG12, HSF1, IL1A, DYNC1LI2, CETN1, PINK1, DYNC1I1, MFN2, ATG5, PARK7, MTERF3, GZMB, IL1B, GSDME, MAP1LC3B, CSNK2A1, TP53, PGAM5, DYNC1I2, HSP90AA1
Column: 40659_2025_634_MOESM1_ESM.pdf-5-ELANE

Genes (42): ASF1A, CDKN2A, HIRA, CDKN1A, MOV10, E2F1, MDM2, CDKN2D, ETS2, TERF1, MDM4, UBN1, CDKN2C, HMGA2, E2F2, AGO4, CDK4, TERF2IP, H1-2, H1-4, H1-0, HMGA1, TERF2, H1-5, MAPK1, TINF2, ERF, EP400, CDK6, CDKN2B, MAPK3, TP53, AGO1, E2F3, ID1, CABIN1, ETS1, AGO3, LMNB1, RB1, H1-1, H1-3
Column: 40659_2025_634_MOESM1_ESM.pdf-5-RAD50

Genes (39): CASP8, CASP1, CIITA, NLRP5, SUGT1, NOD1, BCL2L1, PSTPIP1, LRRC4C, CARD9, NOD2, PYCARD, TXNIP, MEFV, NLRC3, NFKB1, NLRP3, NLRP14, APP, HMOX1, NLRC4, PANX1, IL1B, NLRX1, HSP90AB1, BCL2, NLRP6, RELA, CARD11, LRRC26, NLRP10, MALT1, LRRC27, P2RX7, NLRC5, NLRP12, LRRC56, AIM2, NFKB2
Column: 40659_2025_634_MOESM1_ESM.pdf-5-LRRC69

Genes (42): CEBPG, ATP6V1G2, DDIT3, ARRDC3, RGS4, LURAP1L, TXNIP, HAMP, SLC1A4, DRD4, IL33, HERPUD1, XBP1, SLC2A6, PCK2, JDP2, ZFP69B, SLC2A1, KLHL24, PSAT1, TSC22D3, SLC2A14, MAFG, HSD17B11, ZNF419, MAP3K5, STEAP3, SLC7A5, EIF2AK4, SETD1B, SLC2A8, SLC2A12, VLDLR, VEGFA, CXCL2, DRD5, EIF2S1, TUBE1, GPT2, TRIB3, HAVCR1, SLC2A3
Column: 40659_2025_634_MOESM1_ESM.pdf-5-ASNS

Genes (46): UBB, TOMM6, DEPTOR, TUBB4A, ULK1, ATG10, UBE2V1, PRKAB1, PRKAG1, ATG16L1, PRKAB2, TUBAL3, TOMM40, TUBB1, TUBA1C, VIM, SQSTM1, UBE2N, TUBB2B, TOMM22, TOMM20, SRC, TOMM70, TUBA1A, TUBA1B, PRKAG3, TUBB6, ATG16L2, TUBA8, TOMM5, VCP, PRKN, TUBB2A, UBA52, RPS27A, TUBB3, USP30, TOMM7, TUBB4B, PRKAG2, TUBA4A, ATG12, ATG13, AKT1S1, UBC, VDAC1
Column: 40659_2025_634_MOESM1_ESM.pdf-6-PRKAA2

Genes (46): BMI1, EZH2, H2AC13, UBC, UBA52, H2AB2, H2AX, TNRC6B, H2BC4, E2F2, CDKN2A, H2BC15, AGO3, TP53, H2AC19, H2AC20, E2F3, H2BC1, CDKN2C, H2AZ2, H2BC7, CDKN2B, CBX8, CDK4, CDKN2D, H2AC4, TNRC6A, H2AZ1, SP1, H2BC12, TNRC6C, H2BC21, H2AC18, CDK6, AGO4, CBX6, UBB, FOS, EED, H2AJ, CBX2, TFDP1, TFDP2, CBX4, E2F1, AGO1
Column: 40659_2025_634_MOESM1_ESM.pdf-6-RPS27A

Genes (31): AIM2, MEFV, GBP5, NLRP3, IL1B, CPTP, PYCARD, DDX3X, TRAF3, RELA, CD36, SIRT2, PSTPIP1, EIF2AK2, CTSB, PANX1, TLR4, NFKB1, NOX1, TLR6, TXNIP, USP50, HMOX1, DHX33, P2RX7, HSP90AB1, CASP1, NLRC3, ATAT1, NFKB2, SUGT1
Column: 40659_2025_634_MOESM1_ESM.pdf-6-CASP1

Genes (44): NGB, PGD, AKR1C1, VDAC2, TF, NNMT, FLT3, STMN1, IREB2, LRRFIP1, DUOX2, G6PD, NOX5, CS, ACSF2, MMP13, EMC2, TP53, HBA1, NOX1, ATP5MC3, YWHAE, ACSL4, PLIN4, LPCAT3, KRAS, NOX3, PIK3CA, CAPG, PTGS2, HNF4A, RIPK1, SCP2, HRAS, RPL8, HIC1, CYBB, DUOX1, NRAS, SP1, GABPB1, AURKA, NOX4, CBR1
Column: 40659_2025_634_MOESM1_ESM.pdf-6-TFAP2C

Genes (27): BRAF, BCL2, ULK1, BMI1, AKT1S1, ATG13, ATG16L1, BMP2, AMBRA1, ATG7, BECN1, PIK3C3, ATG4A, ATG3, ATG14, WIPI1, CCL3, ATG10, PIK3R4, RB1CC1, ZFYVE1, ULK2, MAP1LC3A, ATG12, CD44, ATG5, MTOR
Column: 40659_2025_634_MOESM1_ESM.pdf-7-ATG3

Genes (29): H4C11, H3-3B, H2BC18, IFNB1, H4C12, H2BC11, H3C10, H3C6, H3C1, H3C15, H4C6, H4C2, H4C8, H4C4, H2BC6, H3C3, H3C13, H3C7, H4C14, H3C2, JUN, H3C11, H4C9, H2BC14, H4C3, H2BC8, H2BC13, H3C8, H4C1
Column: 40659_2025_634_MOESM1_ESM.pdf-7-H2BC3

Genes (14): DDX3X, DHX33, NLRC4, NLRP6, CASP4, AIM2, TLR4, USP50, PYCARD, CASP1, GSDMD, NLRP3, GBP5, TLR6
Column: 40659_2025_634_MOESM1_ESM.pdf-7-CD36

Genes (29): ALOX15B, NCOA4, ALOX15, SLC1A5, ATG5, SLC38A1, TFR2, ATG7, ATG3, CARS1, WIPI2, ALOXE3, ACO1, WIPI1, GOT1, ATG4D, ALOX12, MAP1LC3A, KEAP1, ULK1, GABARAPL1, GLS2, BECN1, ALOX12B, ATG16L1, ALOX5, GABARAPL2, HMOX1, PHKG2
Column: 40659_2025_634_MOESM1_ESM.pdf-7-TFRC

Genes (36): PSEN1, RIPK2, PRKAG3, PLAA, RAB1B, RRAGA, POLDIP2, RETREG1, PRKAG2, RRAGC, RALB, RB1CC1, PRKAB1, PRKAB2, RAB1A, RAB3GAP1, RNF41, RRAGD, RNF5, PRKN, RPTOR, RAB19, RAB7A, PRKAG1, PRKAA2, RAB43, RETREG3, RAB5A, RHEB, RAB3GAP2, PRKACA, PJVK, QSOX1, PRKAA1, RAB23, RRAGB
Column: 40659_2025_634_MOESM1_ESM.pdf-8-PIP4K2C

Genes (31): VPS51, IL15, ANG, IGFBP3, EGF, IL13, IL1A, IL1B, IL37, IGFBP4, CCL11, FGF2, IL6, IGFBP7, CXCL12, PLAUR, IGFBP2, FGF7, MMP14, PIGF, MMP12, IFNG, CCL8, IGFBP6, CCL3, FAS, IL7, CTSB, MMP3, IL6ST, MMP13
Column: 40659_2025_634_MOESM1_ESM.pdf-8-IL1B

Genes (29): SNX6, TBC1D25, TEX264, SRC, TMEM39A, SNAP29, SNX32, SNF8, STING1, TMEM39B, SQSTM1, STAM2, TECPR1, STBD1, TBC1D5, SYNPO2, STX12, SPTLC2, SPTLC1, SNX14, STX17, TBC1D14, SNAPIN, STAM, TBK1, TBC1D12, TIGAR, SNX5, TCIRG1
Column: 40659_2025_634_MOESM1_ESM.pdf-9-SMURF1

Genes (29): MMP12, PLAUR, IL1B, TIMP2, IGFBP3, AREG, CXCL12, EREG, MMP13, EGFR, MMP14, CDKN1A, IL1A, TNFRSF1B, DPP4, MIF, ICAM1, CCL3, MKI67, IL13, PLAU, TP53, IGFBP2, IGFBP7, FGF7, HGF, SERPINB2, NOTCH1, SERPINE1
Column: 40659_2025_634_MOESM1_ESM.pdf-9-COL18A1

Genes (18): VDAC1, UFL1, UBQLN1, UBA5, UFC1, UBXN2A, UBXN6, UBQLN2, UFM1, UBXN2B, USP30, USP36, VAMP8, ULK1, UVRAG, UCHL1, UBQLN4, VCP
Column: 40659_2025_634_MOESM1_ESM.pdf-10-TSG101

Genes (18): CXCL12, DPP4, IGFBP7, PLAUR, MMP14, IGFBP3, MMP13, NOTCH1, BCL2, FGF7, IL1A, CCL3, CDKN1A, CCL11, IL13, BCL2L2, IGFBP2, FOXO4
Column: 40659_2025_634_MOESM1_ESM.pdf-10-IGFBP6

Genes (35): UBB, H1-5, TJP2, YWHAQ, DFFA, VIM, YWHAH, H1-2, STK24, TLR4, TICAM2, H1-4, UBC, KPNB1, YWHAB, YWHAE, KPNA1, HMGB1, STK26, TFDP1, H1-3, UACA, TFDP2, HMGB2, TJP1, YWHAG, UBA52, CASP3, TICAM1, UNC5B, H1-1, UNC5A, DFFB, H1-0, YWHAZ
Column: 40659_2025_634_MOESM1_ESM.pdf-11-STAT3

Genes (15): VCAN, NCAN, MATN1, TNR, APP, ATF3, MUSK, MATN3, HAPLN1, HIF1A, MATN4, TNN, TNXB, LRP4, SPARC
Column: 40659_2025_634_MOESM1_ESM.pdf-11-NCAM1

Genes (35): SCGB1A1, PTGS2, RGS14, PTPRN, PYCR2, SELENON, PYROXD1, REST, RBM11, SELENOP, SELENOK, PXDNL, PSMB5, PSEN1, RBPMS, ROMO1, RPS3, RELA, PXN, PYCR1, RIPK3, RAD52, SDC1, SELENOS, PTGS1, PTK2B, RIPK1, PSIP1, RACK1, SCARA3, PTPRK, RHOB, RNF112, PXDN, S100A7
Column: 40659_2025_634_MOESM1_ESM.pdf-11-PRR5L

Genes (8): CASP7, CDKN2A, DYNLL2, CASP9, CASP8, CYCS, DYNLL1, DIABLO
Column: 40659_2025_634_MOESM1_ESM.pdf-13-CASP3

Genes (8): SP1, SPHK1, SRC, SNCA, SOD2, SRXN1, SOD3, SOD1
Column: 40659_2025_634_MOESM1_ESM.pdf-13-SMPD3

Genes (56): ACE, EGFL6, FAM240C, CFAP126, ITLN1, MUC3A, DDX3Y, HOXA9, LRRC30, ZNF671, RPS4Y1, UCP3, FBXL22, INHBE, MYLK4, ZNF835, IRS1, PPP1R3A, LMOD1, INKA1, ACTN3, CCDC63, EIF1AY, UTY, RET, ROS1, PAK1, PPARGC1B, PZP, FBXO32, E2F8, CRYM, DCHS2, KCNA5, KDM5D, TPX2, EN1, DDIT4L, CDKN2C, MMP15, KLHL31, ZNF792, SIM1, MAB21L1, SLC45A3, LMO1, KLHL38, ZFY, PRPH2, HOXC4, TRIL, DBNDD1, ACOT1, SKP2, CFAP107, CMKLR2
Column: 40659_2025_634_MOESM3_ESM.pdf-0-USP9Y

Genes (57): HOXB4, BTNL9, HSPA12B, HS3ST5, SLC67A2, HOXC6, PARS2, LBX1, KBTBD13, LRRC38, AKR1C2, ASB2, ASB16, HJV, ZNF449, ZNF174, SCN4B, DENND2A, SIRT4, ISLR2, GPT2, PDZRN3, DYRK2, MAP10, BMPER, EHHADH, CCDC69, SLC40A1, HOXB3, RBM43, PAX7, HEY2, SLC6A1, KBTBD6, TET1, ZNF169, NDRG4, ZNF607, COXFA4L2, NEDD1, HOXB2, ACOT2, AGAP2, IRF2, DOLK, ZNF253, ZNF30, MAF, WNT5A, CHAC1, PPP1R3B, P2RY1, PLAAT1, ATP23, TMTC4, ZNF555, CMBL
Column: 40659_2025_634_MOESM3_ESM.pdf-1-ASB11

Genes (57): QPRT, MGME1, ZNF688, AFAP1L1, ARHGAP20, AMIGO1, SETD1B, PRR12, STRADB, TOB1, PTGR3, FLT4, PHTF2, CAND2, IMPA2, AGL, DDI2, TMEM131L, THAP8, RGS14, AMPD1, MFNG, EIF4EBP1, TRUB1, KBTBD12, TCEA3, MIA2, GPR180, AIMP2, THEM6, ASB12, GPD2, SIX4, ZXDA, PPP1R1A, ARHGEF37, CDKN1B, BHLHE41, RASL12, BLCAP, KLF8, KANK3, FAM220A, CLDN5, SLC20A2, RPUSD2, TSHZ1, GUCD1, TIGD5, SLC43A1, ZFP30, ZNF395, NRG4, CPAMD8, HDAC9, ZNF76, NUDT12
Column: 40659_2025_634_MOESM3_ESM.pdf-2-CCDC112

Genes (57): PLK2, TLNRD1, MAP3K6, IER5L, SERPINF2, NOS3, ADAM22, ETS2, FBXO5, SRPX, NET1, RAB8B, BCR, PEG10, RARB, RLIM, H2AZ1, PTPN13, AACS, TXLNG, FADS3, ELL, BDNF, HSP90AA1, RBMXL1, TAP1, GPR75, AOC2, RIPK1, STING1, DDX3X, FZD5, ID4, FRMD8, COL24A1, CPEB4, ZNF331, RALGDS, SESN2, SEMA4A, RANBP3L, SLC22A4, PCOLCE, DDX5, PLEKHO2, IGSF11, RAB20, INTS6, THOC6, RRAGC, PRNP, TXLNA, SLC38A1, PLB1, TRIM22, FST, NDRG1
Column: 40659_2025_634_MOESM3_ESM.pdf-3-DNAJB4

Genes (57): LDHB, DACT1, BAIAP2, EFNA5, PLEKHG1, OSTN, C7, SELP, SAT1, CES4A, HK2, ERF, AEN, CNKSR3, SLCO4A1, HELZ2, NOP58, URB2, ZNF460, SMCO4, MT1X, GLDC, RGS16, BEX2, SPAG1, RAB15, EPHA2, ARID5A, CCN1, ARHGEF28, TNFRSF10A, DZIP1L, TNFRSF10B, SDC4, EDA2R, NOLC1, F3, ABCG2, PROSER2, GPR4, RND3, AASS, BEST1, ELN, HSPD1, HSPE1, OLFM2, MAT2A, SFPQ, SCN5A, EZH2, MID1, OSGIN1, DNAJA1, LRRC32, MT1E, ATF3
Column: 40659_2025_634_MOESM3_ESM.pdf-4-DLEU7

Genes (57): BCL3, VARS2, ETV4, REC8, EGR3, C11orf91, HEPACAM, ADM5, CKS2, CDKN1A, SERPINB9, ADAMTS9, CLDN1, TGIF1, SPAG5, TM4SF1, ENAH, GCH1, CACNA1D, SRSF12, SPDYA, RND1, EIF4A1, TRAF4, IL6, CYP1B1, GADD45A, IRS2, HOGA1, ATP1A1, HSPA1B, PPRC1, MYH3, MT1M, ADAM32, KCNK15, HLA-DQB1, PAQR6, PNP, SLC16A9, CDH19, COL13A1, PAPPA, ARL13B, C2CD4B, KLHL40, ADPRHL1, STC2, DCUN1D3, IRF1, PER2, ENDOU, FKBP11, HSPA1A, ZFAND2A, NPIPB11, ZC3H12A
Column: 40659_2025_634_MOESM3_ESM.pdf-5-AMD1

Genes (57): MMP19, ARC, TEX14, ICAM4, CYP27B1, CLEC3A, ULBP2, GRHL1, SLC2A1, TEX26, PRKCG, CCL2, KRT7, ARRDC4, FGA, BATF3, ADM, FAM110C, IL21R, TJP2, FOXD1, PCDH10, CLCNKA, CDC7, LRG1, PRODH, ZSCAN10, SERTAD1, ADGRG4, SELE, OR52N1, POU5F1, IFRD1, ANKRD1, NFKBIE, LAG3, ERRFI1, MYO5B, DHDH, SLC30A3, RGPD5, RAP1GAP, COL25A1, PTX3, ELOVL7, KRT80, HBEGF, SLC25A48, CHRNE, HAPLN3, FGB, NNMT, MAFF, ELL2, ICAM1, ADAMTS4, KRT19
Column: 40659_2025_634_MOESM3_ESM.pdf-6-ARMC12

Genes (5): IL6, STING1, FZD5, HK2, SESN2
Column: 40659_2025_634_MOESM4_ESM.pdf-0-IL24

Genes (5): QPRT, CCN1, PLK2, SLC2A1, FBXO5
Column: 40659_2025_634_MOESM4_ESM.pdf-0-IL6

Genes (5): PRNP, PPARGC1B, NOS3, RGS14, PRODH
Column: 40659_2025_634_MOESM4_ESM.pdf-0-NET1

Genes (5): PAK1, IL6, IRF1, SAT1, TAP1
Column: 40659_2025_634_MOESM4_ESM.pdf-0-GCH1

Paper: PMC12302741
